Paper: PMC5333951
Gene lists read by software from the paper's tables and supplementary files (Rummagene). Names were converted to human gene symbols, whatever the organism studied; row order is not kept.

Column: elife-21083-supp2.xlsx-LC-MSMS_Evidence-Gene_Name
Caption: spectrometry (LC-MSMS) to enable identification of phosphopeptides at a global level (Boersema et al., **2**)  Table of LC-MSMS evidence and quantitative statistics for the triple labelling experiment in which EBA-175 treated erythrocytes were labelled with heavy isotope (H), EBA-175+FTY720 treated erythrocyte proteins were labelled with medium isotope (M) versus untreated erythrocyte proteins labelled with light isotope (L).DOI: http://dx.doi.org/10.7554/eLife.21083.013
Genes (773): KLC1, OPTN, RABEP1, NSF, PIP4K2A, KLC4, CD58, NRBP1, CCT5, GSTO1, ATL3, TRPM3, SLC40A1, WDR91, HUWE1, C1orf116, CAPZB, PDCD6IP, OSTM1, ITSN2, RAN, RAB3GAP1, STUB1, EIF5B, EIF2S3, APEH, PCMT1, UBE2K, MRC1, SNAP23, HNRNPA1, RAP1A, ACSL6, ITSN1, PURA, TXN, PSMC4, SVIP, LIME1, PRKAR1B, ATP6V1H, PSMF1, RAD23A, GABARAPL2, PSMA6, SEC24A, MAGI2, BLTP1, VAPA, VPS13A, CUTA, ART4, HEMGN, DAZAP1, YWHAQ, TMT1A, RASAL2, ADD3, HSP90AA1, ZDHHC20, TXNDC5, BCAM, TMTC1, PSMD11, ERP44, USP9X, NUCB2, ANK1, PLP2, CLASP2, LXN, BAG2, OSGIN1, RPL3, FKBP1A, KRT1, ALDOA, PHACTR4, GMIP, RUVBL1, CRTC1, BROX, RAP1B, SLC43A3, EIF4B, AAK1, UBA1, JPT1, SEC14L4, ZNF648, SLC30A1, GAPVD1, LSM14A, ALDH1A1, MAPKAP1, GLIPR2, SLC7A6OS, RAB23, GLO1, EBAG9, SOD1, STK11, UGGT1, PSMD4, TMEM222, ZNF721, IST1, TPM3, BID, ALB, SPTB, SERPINB9, EIF2B5, MAP3K7, PRKAB1, ESD, MICALL2, ACSL4, CAD, ISOC1, RANBP1, HCLS1, COPS8, BOLA2, AICDA, TANGO6, DBNL, HBG1, FLOT1, G6PD, CPLANE1, MYL12B, DNAJB1, FKBP15, SURF4, ATG9A, RILP, SCAMP2, RAB18, FAS, BCAT1, PDIA6, DIP2B, PLSCR1, NF2, GRK6, CLTC, UBE2V1, PSMB6, RPLP2, DNPEP, ABCC1, PRPS1, HSP90B1, OASL, PSMB1, TKFC, GSK3A, GPX1, CD59, HIC2, PPP1R12A, PARK7, ESYT1, PPP2R1A, PSMB10, AK1, PSME2, BANP, PSMD14, PIEZO1, TXNL1, VAC14, RFESD, THRAP3, USP24, GYPA, EDC4, ABHD17B, SNCA, MUC5AC, EPN1, SACM1L, ALAD, EEF1D, PGM2, PRKAR1A, KRT6B, ASMTL, CD2AP, BAG6, ST13, PEBP1, AMPD3, FBXO7, PGK1, ABCC4, UBAC1, GNL1, RPTOR, EIF4ENIF1, BNIP3L, CYBRD1, PAICS, VCP, LHPP, OSBPL8, OXSR1, GLRX, UBE2L3, PRPSAP2, HRAS, CCNYL1, STIP1, CCNY, PSMB5, HSPA5, GLIS2, ANXA7, CD55, SLC2A1, ARHGAP23, UBB, PRKACA, PHKA2, FNBP1L, ARG1, HS1BP3, PTGDS, PAFAH1B3, LMNA, HBA1, GBF1, ACIN1, SNX2, MIGA2, ACP1, KCMF1, TMEM156, MPP1, AP2A1, MTX2, DNAJC21, CCT2, RTN4, MUC16, PSMD12, ANKS1A, LARP1, ARHGDIA, CAPN1, SLAMF6, ZDHHC5, MARK3, PPIA, C1orf198, ABCB1, CEP112, LASP1, GANAB, UBXN1, VAT1, KRT2, KLC3, GGA3, RAB35, SH3BGRL, REPS2, DCX, DERL1, SLC43A2, DNAJC13, YBX1, PNP, PSMA7, HBM, RHD, ZNF614, PSME1, ACLY, PSMB7, CRLF3, ATP1A1, TNIK, GLRX3, CSTB, ZDHHC14, VBP1, PPCDC, NECAP2, AP1G1, CA3, TEX2, YWHAB, LMAN1, CAPZA1, IQSEC1, PSMD5, CNP, POLN, VIM, SLC12A6, KRAS, ZZEF1, CCDC78, NPAT, FIP1L1, PABIR1, CSNK1G3, TTLL4, RMDN3, PRKACG, KMT5C, TAOK3, CLTCL1, CDC25B, IAH1, CLTB, PRDX6, CALM1, F11R, VPS37C, DDI2, GNAI3, EEPD1, CAT, TBC1D16, MARCHF8, NRG1, SLC43A1, PSMD7, AQP1, ARK2N, GSR, RAD23B, PSEN1, DNAJB4, ALDH1L2, KATNAL2, SUPT6H, HSD17B12, NME2, KEL, HSPA4, PSMD1, FLNA, PSMA4, DERA, TMEM237, RIDA, MTAP, GGACT, GDE1, EPS15L1, UGP2, KRT10, APRT, RAB5C, FLOT2, PLEKHF2, THOC5, ABCB6, TSN, PSMB4, NOLC1, DLG1, TMCC2, PTBP1, TALDO1, PSMD3, MAP2K3, YES1, SH3BGRL3, RGS10, PDCD5, PIN1, CARHSP1, MYADM, ZNF469, STK24, YWHAG, WDR26, EIF5A, CUL4A, LGALS3, ACTC1, AP2B1, CAGE1, ACKR1, USP5, ARHGAP1, TPI1, ACTB, CA2, UBR4, HBQ1, NAPRT, YWHAE, BAZ1B, SGTA, MSN, UBE2W, GAPDH, DNAJA4, TTLL12, RBM3, GNG2, VAMP3, NEDD8, PSMA1, NACA, SH3BGRL2, MAP3K5, SELENBP1, G3BP1, RFFL, VTI1B, GFUS, ENO1, HDGF, RHAG, CTPS1, PPIB, SLC29A1, RAPGEF2, SASH1, PDE4DIP, PRPSAP1, ICAM4, ALDH16A1, WDR20, RAP2A, SRI, GNB4, ACTR1A, GNAQ, TMC6, KRT14, MYO18A, AGFG1, RAB1B, DHX9, PTPN7, MDH1, TMX4, UACA, MAP4K4, NME1, RAB10, USP15, LYN, RDX, C12orf76, PLIN3, STOM, TKT, MPZL1, PA2G4, HSPA1A, EPB41, TMC8, ACAT2, CCT4, EIF2S2, HBA2, CD44, CD164, TMOD1, WDR44, DIAPH1, MYH9, HMBS, GSTP1, EFNB1, LPIN2, CHURC1-FNTB, PFKM, WNK1, GNB1, SEMA7A, PNPLA6, DNM2, EPS15, PI4K2A, WIPI2, CARM1, YWHAZ, PRDX1, GPHN, PSMC5, GIT1, PSMB2, UBE2V2, MINPP1, SLC16A1, NNT, HSPA6, GLOD4, SLC9B2, MBOAT2, STMN1, CLTA, CCDC6, PSMD9, TPP2, TMEM9, HSPA8, GDI2, HBB, KCNN4, PSMB3, AP1G2, LAMTOR1, SLC4A1, JOSD1, CCDC69, PPP1R3A, HACD3, SACK1F, ARF1, PGRMC2, SORD, PDIA3, KRT13, HSP90AB1, GNB2, TPM4, AHSP, SNX15, SP110, RAB5B, TJAP1, CALR, S100A6, PKLR, TAGLN2, STXBP3, PEAR1, CTTN, ERMAP, HNRNPF, DCTN2, RAP2B, B4GALNT2, MYL4, UCHL3, LDHA, BLVRB, NEDD4L, MARVELD2, PITHD1, LTBP3, ZC3HAV1, GAB1, CDCA3, H2BC3, TCP1, TNS1, ACTBL2, MLLT3, IGBP1, STX4, P4HB, SPOPL, COPS4, PSMC6, MAP4, C2CD2L, CAST, PCBP2, ESYT2, PRKCSH, ABLIM3, ATP6V1E1, RBL2, RPIA, TBC1D10B, PFKL, ABCF1, EIF2A, ATP6V1G1, OLA1, DNAJC6, ADSL, EPB41L2, OGDHL, PGM2L1, PFDN5, ATIC, MFSD2B, CCS, EIF4EBP1, UBE2N, CRTC2, RAB21, AP2M1, C9orf40, CNIH4, FAM117A, GYPC, TACC2, RPE, TMEM192, DCUN1D1, DDT, DNAJB6, TMED10, DYNC2H1, PGRMC1, CAPNS1, FH, RNH1, NSMAF, ARHGAP15, CLU, KRT9, MTOR, LANCL2, ACHE, SKIC2, HBD, NSFL1C, STRADB, REEP6, AP1B1, FRMD4A, NAPA, TPM1, CNRIP1, GNG5, HPRT1, PSMD8, CAND1, ADD2, PSMD6, SPTA1, ABCA7, REPS1, CAP1, UBE2O, ASAP1, PRR14L, RETREG2, RAB3IL1, SH3GLB2, TBCA, VASP, SUMO1, DMTN, PSMD13, CD47, RAB1A, CCT8, GREM1, AKAP19, REEP4, GNAS, C2CD5, FAH, DNPH1, ALDOC, NAP1L4, S100A4, RPS3, UPF3B, CDC42, ARHGEF7, PSMA2, CYB5A, USP14, ARHGDIB, TSC22D4, UBE2M, BPGM, CD99, SEC22B, TOGARAM2, CAPN5, CLINT1, DNAJC28, BMP2K, PSMC3, MYL9, NECTIN1, AHCY, PSMA5, TLR8, STX7, LDHB, ATP2B4, PSMD2, KPNB1, ADD1, SOX5, SGPP1, TMBIM1, BSG, ABCC5, PHKB, C1orf52, RHCE, PAFAH1B2, FKBP3, ABCB11, EPB42, MRI1, PRKACB, ASPSCR1, CCT3, SYNCRIP, CDC26, COPS3, HAGH, DNAJB2, CEP164, NIF3L1, DYNC1I2, TAB3, LMAN2, HECTD4, STEAP3, AGO2, CCT7, RAC1, WBP2, SCAP, PSMC2, CCT6A, CA1, CIB1, SUMO2, ERP29, ZCWPW2, PACS1, MTPN, HEBP1, BAD, DENND1A, SMIM1, ERCC6L2, CFL1, GMPR, PSMA3, SLC44A1, MYH10, PABIR2, SZRD1, DNAJC5, ENDOD1, MTHFD1, IPO7, RAB2A, TGM2, TPD52L2, PSMC1, SLC12A7, GNAI2, PRDX2, HECTD3, CRK, SLC66A2, ATP7A, NUMB, HINT1, FKBP2, RHOA, ATP2B1, AGPAT1, SLC14A1, HGS, ECPAS, RNF39, FN3K

Column: elife-21083-supp2.xlsx-Quantitative_Stats-PROTEIN
Genes (193): HUWE1, CD2AP, YES1, REPS1, UBE2V1, F11R, EPB41L2, CLTA, SLC12A7, CA2, TPM3, HBD, RAD23B, PSMD1, TPM1, ATP7A, MAP2K3, PRPSAP1, PRDX6, OSBPL8, NEDD4L, ITSN1, AQP1, CCNYL1, MYL9, KLC1, SLC29A1, FLNA, ABCC5, SLC30A1, BCAM, OPTN, PI4K2A, CDCA3, STK11, PSMA5, REEP4, UPF3B, PGM2, HBB, SLC43A2, ZC3HAV1, EIF5B, NECAP2, TPD52L2, WNK1, HBG1, PRKACB, KLC4, MTOR, NSFL1C, JPT1, SLC7A6OS, DCX, PRKAB1, ANK1, ALDOA, MPP1, SLC66A2, APRT, ARHGAP23, CRTC1, BSG, UBE2O, ARHGAP1, EPB41, FNBP1L, PABIR1, GNL1, GAB1, MARK3, MICALL2, AP2M1, GYPA, LPIN2, TNS1, RPS3, ABCC4, TMCC2, CNP, DMTN, MFSD2B, NME2, GAPVD1, GYPC, CAT, TAOK3, ERMAP, PSEN1, PABIR2, TPI1, MYO18A, CRK, PSMF1, DENND1A, NUMB, CYBRD1, C2CD2L, KLC3, EPS15L1, TALDO1, CTPS1, SLC43A1, RAPGEF2, CAST, EPS15, LSM14A, LAMTOR1, CLTC, AGFG1, SLC4A1, PURA, ALDH16A1, TSC22D4, USP15, G3BP1, SPTB, AAK1, FRMD4A, TMBIM1, HBA1, SLC43A3, AP2A1, ADD3, ITSN2, SCAMP2, CD44, AKAP19, SLC2A1, KEL, EEF1D, PGRMC1, SLC12A6, SLC14A1, LIME1, SOX5, GGA3, CCNY, RPL3, PTPN7, VAMP3, ATP2B4, PGM2L1, PRDX2, CSNK1G3, ASAP1, TMC6, PRKAR1A, PRPSAP2, STOM, BMP2K, SNCA, TAGLN2, CLINT1, PSMD4, EPB42, ABCF1, ARK2N, SPTA1, RAD23A, CA1, MAP4, PHKB, C1orf198, UBR4, PLIN3, SLC16A1, CARHSP1, TAB3, RAB23, DNPH1, EBAG9, DNAJC5, SNX2, ADD2, DDI2, EPN1, FAS, CD99, MAPKAP1, ADD1, ARHGEF7, ABCB6, CCDC6, STX4, STMN1, FLOT1, DNAJC6, PIEZO1, PNPLA6, CALM1, SMIM1, SVIP

Column: elife-21083-supp1.xlsx-LC-MSMS_Evidence-Gene_Name
Caption: and dematin, with many of them multiply phosphorylated (Figure 2H; Figure 2—figure supplement 2; **Supplementary file 1**)  Table of LC-MSMS evidence and quantitative statistics for the double labelling experiment in which EBA-175 treated erythrocyte proteins were labelled with heavy isotope (H) versus untreated that were labelled with light isotope (L).DOI: http://dx.doi.org/10.7554/eLife.21083.012
Genes (144): CXADR, MUC5AC, PCDH1, DNAJC5, KEL, PSMF1, HBA1, PI4K2A, TNS1, SLC43A2, F11R, PPME1, ARHGAP1, SLC29A1, GNG5, SPTA1, HBB, ADD1, SLC30A1, GYPC, SMIM1, SLC40A1, DCX, MFSD2B, CSNK1G3, TMBIM1, SERINC1, ZDHHC14, C2CD5, ABCC5, TAOK3, UBR4, TMEM94, GYPA, GRK6, DIP2B, ABCC4, GAPVD1, PSMD4, KCMF1, SELPLG, PLD1, PRKAR1A, CLNS1A, CCNYL1, SCAMP2, NRBP1, CARHSP1, CA1, EPB41, CYBRD1, GBF1, AQP1, EBAG9, ASAP1, CD2AP, VASP, ADD3, PHKB, STK11, ADD2, TSC22D4, ESYT2, P2RY10, VAMP3, SVIP, CDC25C, NSFL1C, PA2G4, RAPGEF2, MTMR1, BCAM, TPM3, PSEN1, ACTB, SLC12A7, BMP2K, PIEZO1, CCNY, G3BP1, RPLP1, ANK1, EPB42, UBAC1, EFR3A, STOM, ACTG1, ERP44, ABCB6, TPM1, EIF2S2, SLC2A1, LIME1, TMEM237, ABCC1, FLOT1, RELL1, AGO2, HACD3, TMC6, GAB1, TMOD1, KLC4, HUWE1, PNPLA6, UBE2O, TMEM9, DMTN, TUBA1A, OSBPL8, TMEM63B, MARK3, TMCC2, ERMAP, ATP2B4, SETD2, MARVELD2, WNK1, SLC43A1, SLC4A1, DDI2, CFL1, ZDHHC20, FLOT2, PRKACB, C2CD2L, RAD23A, MPP1, ATP7A, KRT14, ARHGAP23, ZC3HAV1, TBC1D10B, SPTB, MBOAT2, MARCHF8, SEMA7A, SLC14A1, LPIN2, PRDX2, GPHN, REEP4, CCRL2, NAP1L4

Column: elife-21083-supp1.xlsx-Quantitative_Stats-Unnamed_1
Genes (93): PA2G4, ANK1, SMIM1, F11R, ESYT2, DNAJC5, MPP1, KCMF1, CD2AP, TUBA1A, SLC43A1, DCX, AQP1, PRKACB, GAPVD1, EFR3A, RPLP1, TNS1, EBAG9, TMCC2, CFL1, PSMF1, UBR4, DMTN, ATP2B4, G3BP1, CCNYL1, MBOAT2, C2CD5, LPIN2, ADD2, PNPLA6, PSMD4, REEP4, EIF2S2, ASAP1, SLC2A1, RAD23A, SPTA1, NRBP1, EPB41, PCDH1, ATP7A, TMBIM1, SLC14A1, TMEM9, VASP, STOM, NSFL1C, GYPC, SLC12A7, HUWE1, CYBRD1, ABCC4, C2CD2L, PI4K2A, TSC22D4, CSNK1G3, ZC3HAV1, BMP2K, MARVELD2, SVIP, ABCB6, ADD1, SLC43A2, HACD3, ERMAP, STK11, ADD3, HBB, ARHGAP1, CARHSP1, GNG5, ABCC1, SLC29A1, ZDHHC14, SELPLG, TAOK3, PRKAR1A, GYPA, SLC4A1, SPTB, DDI2, KEL, GRK6, UBAC1, ABCC5, PIEZO1, KLC4, EPB42, CCNY, PSEN1, ZDHHC20
